Source: Rummagene, which extracts columns of genes from supplementary tables. Genes are given as human symbols even where the study used another organism, and not in the table's order.

Genes (5): F5, F3, F7, ATP5PF, F2
Column: v1.xml-Table_1-Family; v1.xml-Table_2-Family

Paper: PMC13743764
